Paper: PMC7093997
Source: Rummagene, which extracts columns of genes from supplementary tables. Genes are given as human symbols even where the study used another organism, and not in the table's order.

Column: pyz066_suppl_supplementary_material.docx-1-mRNA_Targets_N_153
Caption: displayed differential expression between weeks 0 and 2 (false discovery rate < 0.05) (supplementary **Table 1**)  Click here for additional data file
Genes (14): CLCN3, HNRNPU, ASXL2, TANC2, BAG5, ARCN1, FOXN2, EIF4G2, CSNK1A1, NFAT5, EIF5, EIF4EBP2, ATXN7, LDLRAD4
